Paper: PMC8130937
Gene lists read by software from the paper's tables and supplementary files (Rummagene). Names were converted to human gene symbols, whatever the organism studied; row order is not kept.

Column: pone.0251797.s005.xlsx-Sheet1-name2
Caption: miR-625-5p/LRRC8 axis have been confirmed, although the feasibility of the rest needs subsequent verification (**S2 Table**)  Interaction of LINC00958, miRNA and mRNA, as predicted by the TargetScan website.(XLSX)  Click here for additional data file
Genes (1524): XAGE3, LYSMD1, GNG7, TMEM14A, RBM12, HELLS, SMARCC2, SH3BGRL3, FGF14, ZPLD1, ARMCX5, CD63, SCN3B, SEPTIN6, MKNK2, MYCT1, NRG2, UQCC1, HLA-DQA1, CLDN2, SBK2, ELOVL1, SLC13A1, HYI, F12, NDEL1, CST9, FAM50B, TAFA4, UGT8, SNRPA, TNFRSF9, CLEC4M, PHF13, TRIM43, PCBD2, FBXO8, CHAC2, IKZF4, VTN, FRS2, KCNK12, ITPRIP, MPI, FUT3, MRPS34, DYNLL2, HLA-DOA, RPS16, LEFTY2, SPINDOC, TMEM100, C12orf56, TTC9, COL19A1, TFE3, ARHGEF39, CELF1, STC1, CRK, ZNF444, CRYZ, TBX1, NKIRAS2, SRD5A3, TBR1, CUX1, ZNF169, H2AC6, CRTC2, CWC27, ZBTB39, BACC1, DNAAF19, PDAP1, STAM2, TMEM114, FMO4, SLC16A2, CCDC74A, MRPL13, SLC22A25, DENND4B, EFCAB6, RGMA, DCAF4L2, UBL4B, KRTAP10-12, EIF5, OCM, PPIL2, ADAM11, ZNF365, ARLN, MAX, TCEANC2, NR1D1, PAK2, CLSTN2, LHFPL2, STX3, FAM53C, TMEM248, CDYL2, CIAO3, SOX13, ATP6V1F, POLR1D, EDAR, RHO, ARHGDIG, CBX7, SPIN1, CCL22, PPP2R1A, STX8, LPCAT3, PSCA, KRTAP10-11, CCDC184, CHAF1A, PAK1IP1, TSN, FAM124A, OPA3, SUSD6, DDX19A, TP53TG3B, DLX3, BET1L, SFRP1, TBC1D10B, MBD2, CIMAP1C, STOML3, FBXW8, PLD6, UTS2B, IPO11, APPL1, SLC1A6, C5orf24, GABRB1, HOXC12, ZNF814, OCM2, PURG, NOL8, ZBED3, VPS52, TMEM225, FAM180A, MCHR1, RNF216, CDHR5, CD79A, PCDHGB6, UGT2A2, ECHDC1, NTN5, TTC38, CHUK, YTHDF3, SPOCK1, INIP, CDK18, TMPRSS5, CKB, ZBTB35, CTSB, NALF2, CDCA7L, TMEM127, DNAAF3, FOXE1, TRMT11, PCDHGA12, ZNF32, JOSD2, KRTAP3-1, PEX5, TCF7, C19orf53, M6PR, C1orf174, COMT, TIFAB, ING3, RABIF, BLOC1S6, TEX44, FXYD7, DTNB, TUBGCP6, MEIS3, TPM2, MIDN, HUS1B, LASP1, GANAB, CADM4, ABCD1, LEPROT, ANTXR1, KIAA1210, KLK10, ADGRG2, TMEM209, CLK1, RPP25, FAM133B, CXCL16, ACTB, PCDHA4, CATSPERG, PCDHGA3, SERPINE2, B4GALT4, LITAF, EID2B, CNOT7, ZNF704, C1QTNF1, GPR143, BPIFA1, JPH2, PLEKHO2, LBH, TCF24, RSPO2, SPARC, GHRH, PIAS3, MPL, TRAPPC3L, SERPINA6, PRICKLE4, LURAP1, C6orf15, FOXO4, RNASE6, PAX5, MTSS2, METTL13, CALN1, KRTAP1-5, CD72, SYVN1, C18orf32, CTH, RAET1E, ATP1A3, HOXA11, SLC25A15, SUMO4, BEND3, LSMEM1, OST4, METTL6, TLNRD1, CTRC, IHH, PCDHGA10, MED19, MSI1, PLAGL1, SPRING1, HOXA4, CYP2F1, CAAP1, FAIM, ATP6V0E2, DYNAP, LCE1E, TMEM106A, NAT16, OPCML, FN3K, PAG1, ATP1A4, ODF1, FTSJ1, KLHL3, NYAP1, PCDHA9, BCL2L10, RERG, ZFYVE21, ZNF395, TERF1, CETN2, ANKRD34A, NAA60, GRM3, SLC25A5, ELOVL2, ARID2, CDC42SE1, TBC1D7, HOXB4, PFN2, CLVS1, NAGPA, SENP5, MRPS28, SNX22, PINX1, KRT15, POU2F3, STIM1, AKAP5, CLEC5A, SLC39A8, CIT, SPECC1, GYPC, NXPH2, DBNDD1, ARK2N, OPN3, MPZ, WDR83OS, SLC49A3, C11orf68, P2RX7, CCDC57, TRIAP1, SPANXN1, CREG2, TRIM29, SLC36A1, H2BC11, MAPRE3, REG3A, TEAD1, ZBP1, RBMXL2, ZBTB33, PATE4, DCPS, HLA-DQB1, DCTN3, KCNJ13, CLRN3, CBR1, ASS1, SUV39H1, CPSF4, SIPA1L3, TRANK1, TMEM201, WDR36, CDPF1, LPIN3, FIBIN, SNRPA1, MPIG6B, VAMP2, LIN37, NBR1, ATXN2L, NDRG2, UBE2Z, RIPOR1, CXCL9, ZNF772, PLPPR5, EMILIN3, AKT2, GIMAP2, XKR9, RIN1, C15orf40, NRIP2, CEP55, SPACA4, CNTNAP1, RAB11FIP5, HCRTR2, PCDHA1, PRKAA1, KSR1, MRM2, CAV3, KRT80, TMEM183A, EIF4A2, DFFB, CDK5RAP2, CXCR6, PCDHA8, HTR3E, ADGRG6, JAGN1, ZNF550, ALDH3B2, PTPN14, BCAP31, THUMPD2, DPCD, CBFA2T2, TMEM154, RBM34, CX3CR1, CLCN2, CCDC68, DCAKD, POLR3K, POLR2M, SPEN, PPP1R12B, UBQLN2, CDRT4, ARHGAP17, TNNI1, FBXO24, ZNF488, HNRNPAB, RNF212, PCDHA7, USH1C, STMN3, DMRTB1, CPSF7, FBN1, CYB5D2, UCK2, AKNAD1, RAP1A, TCP11L1, BCL2L1, PCDHGA11, RAB6C, DELE1, EMC10, EXOG, GLI2, PRKAG3, PCDHA3, PRMT6, DHRS12, PARP16, TP73, CLIC4, EPOP, ZNF74, FAM76A, EEF2KMT, BAZ2A, RANGRF, ESR1, MAPT, TUBAL3, ELOB, PCDHGB7, PLXNA1, TMEM233, MAF, SNPH, SAMD4A, TMIGD2, FOXP4, MSR1, CDH22, DKK2, ISL1, BORCS7, TBPL1, TRIM67, MMP24, FKBP8, EDIL3, CCND2, TMEM150A, FST, C1orf198, FBXO44, CTSE, SERPINB1, TAX1BP3, DNAL4, RBMX, TGOLN2, CMTM5, TTYH3, VAMP1, CAPN11, BCL7A, COQ10B, C2orf81, TRA2B, SRRM4, RNF20, PPA1, SRGAP1, VDAC2, PTPN18, NDUFAF8, FAM234A, CCDC51, MACO1, HOXB5, ILK, GPX4, BRPF1, IQSEC3, OTUD3, RLN1, SYT7, HMGCS2, PLEKHG7, CNN3, CCDC81, PCDHGA8, DNM1L, MAB21L2, RGS22, UNC13A, MAP1A, THOC5, ANGEL1, PCDHA2, GIMAP1, DMWD, ZNF691, B3GALT5, LYRM9, GLP1R, NAA15, RYBP, GPRC5A, MYD88, DLX6, PHETA2, CDIP1, CHRFAM7A, PRLHR, ARF1, NBPF6, EZHIP, C19orf47, SERPING1, SLC25A53, RTRAF, PKNOX2, SNX30, TET3, CRTC1, PNPLA2, NLGN2, TVP23C-CDRT4, PCDHA13, SRCIN1, NAPA, IDH2, KDM8, SPRED3, SLC22A11, COX19, LZTS3, NECTIN4, MED10, PCDHA6, STRIP1, CDH18, PRRC1, INO80C, CLCNKB, PBOV1, SHISAL1, PCDHGA6, BSND, CFAP77, SNX33, HMGN4, TANC2, GPA33, ZNF469, POMK, GNG12, BIVM, STAMBP, SLC6A20, ATP10B, BOLA1, CFAP263, RABEPK, PPP1R9B, VSTM5, TSPAN11, RORB, CMC2, POLDIP3, TSPYL2, IGF2BP3, AP2M1, PALM2AKAP2, HDHD3, PCDHGA5, LAPTM4B, LARP1, C1orf226, LCE2C, AWAT1, DLG2, KLK5, TAT, SLC13A5, C12orf75, FAM222B, PSMD3, C10orf67, HOXB3, KRT23, ZBTB16, GPR61, VDR, ACER2, SLC7A8, FAM131B, STX1B, BAX, PCDHGA4, THSD4, CD3E, LRRC26, CCDC50, PHACTR4, HIRIP3, SMIM2, ABI3, DTX3, SDF2, SYS1, ZCCHC17, TSPAN1, WDR86, PPP1R3D, SNX12, FOXN1, MTA3, PPME1, FPR1, PCDHGA9, ZNF391, BNIP3L, BIN3, CST3, SAMD12, JAZF1, PTGDR2, GLOD5, TBC1D16, PCP4L1, ANKRD13B, HNRNPA1, CDCA4, PTGIS, ORMDL3, RAB12, GABBR1, SORD, GSS, MDK, BTBD6, TPSB2, HNRNPA3, RNF10, KRABD4, PDE4A, ENOPH1, TMEM141, TEKT4, ATP6V0B, STRN4, SPCS2, SLC25A45, SLC66A2, NAB2, UBE2N, PER2, ACLY, PIP5K1C, G3BP2, SUCNR1, TRAM2, TRAPPC6A, CAPZB, CCDC73, MPV17L, CHRNB2, ZBTB3, TBC1D26, ZNF385B, ADSS1, SRF, USP5, HNF1A, APOL3, SNAPC2, TMEM176A, ESPNL, CLXN, CCNH, ARL15, CLASP2, NFIX, AKAP13, SMKR1, HDAC1, PCYOX1L, NSD1, PIK3R6, ABCG4, ZNF501, CNTD1, CRISP2, UBE2H, RGS1, PPCS, NEUROD2, WDR26, TMIGD1, BNIP2, NIPAL2, RUNX3, PRX, ZFP36L1, EAPP, TTC3, RETREG2, TCTA, CRKL, POU3F2, MRRF, ACYP1, BIRC7, KRTAP10-10, RASL12, ARMC6, TRIM4, COP1, SHISA7, XKR7, FUT6, ENTPD2, FAM222A, TTLL1, FBLN5, VPS33A, AGFG2, CNR1, PRR23B, EGR3, CSF3R, SPANXN5, SSR1, HTR1A, SIRPB2, HRK, HOXD4, CARNMT1, SUMO2, MMD2, UPP2, SLCO2A1, ZNF646, TP53TG3, CLBA1, IL11, TMEM167B, POM121L2, LCP1, SYK, KMT2D, SLC25A23, NOP2, FAM8A1, RNF115, ZMAT1, KRTAP6-3, MPRIP, HMGCS1, PCDHAC1, XKR6, TMEM218, CNN1, UBAP2, PAPOLG, IGFL3, UBE2NL, CD164L2, SF1, DHRS4L2, TSPAN15, MRPL34, SMYD5, CCDC42, CALCOCO1, MT-ATP8, NPFFR1, RAB4B, BCL9L, PSG8, SLC35G3, HOXC10, ZFP69B, JPH4, SEMA6A, DEXI, GSTZ1, TMOD3, PRR23A, KBTBD4, TGFBR3, SERPINB2, SOX7, SLAMF8, ZNF385A, SPRN, RNF113B, KRT1, KLKB1, NAT2, PBX2, CABP2, FAM110D, SLC10A2, OR2A12, ZNF30, PLEKHB1, COMMD8, KIF9, REPIN1, HSPB6, IGF2BP1, CELSR1, AOPEP, PEA15, CRIP2, NMB, RASAL2, BEGAIN, STUB1, LRRC55, RAB3IL1, SCAMP2, SKAP2, RAB15, XKR8, TMEM86A, TNKS2, ATP2A1, SGSM1, ALDOB, PSG9, PPCDC, SPMIP6, VPS25, TGFBRAP1, DUSP16, EVX2, PAX1, PRKACA, IRF8, TMEM182, LMCD1, PPP2R5E, CTSK, MPLKIP, PMEL, HMGA1, ANKLE2, GSTM4, FBXL19, RASL11B, KIF4B, FAM117A, KRT40, TCF7L2, LY6E, NKAPL, KCNJ10, LDLRAD2, ZNF124, GRK2, NOS1, KSR2, SFXN3, INPP5F, LALBA, LDOC1, THAP11, AJAP1, NDUFAF3, ARHGAP21, H1-7, WDR77, ERP27, GJB4, ENTPD3, NECTIN1, ROM1, COLQ, CAPRIN2, PEDS1-UBE2V1, PDX1, EDN1, SCRT2, RPL34, ZNF552, PPP1R16B, CNTF, LAMB4, HHAT, WBP2NL, PPIL1, MT1H, NKAIN2, PCDHAC2, CREG1, LYG2, GAS2L1, PPM1E, SLITRK6, PSMD10, MINK1, LIN9, TLCD3B, CA10, BZW2, KCTD21, ARK2C, SMG7, CDK5R1, LTAP1, COL1A2, NCMAP, CYP7B1, POLR2J2, PSMB5, KRT85, VPS37B, HEPN1, MPZL2, COX6B2, IL22, UFL1, SARM1, ST6GALNAC1, ZNF572, PCDHGA7, SNRPD2, SEPTIN4, VHL, HLA-DOB, DDA1, YPEL2, CCDC38, IL2RA, MOB1A, SPN, APLNR, GLYAT, FGF1, HACD2, ZFAND3, PCDHGC5, EN1, SLC39A9, MGRN1, COMMD10, TSPAN18, C10orf53, SLC28A1, SHISA3, SIX3, BRPF3, SLC25A42, LAPTM4A, NDUFAF4, OR7D2, TRIQK, INAVA, TRIM44, SEZ6, EIF2B2, SGF29, AMOTL1, RNF39, TMPRSS11B, ACTBL2, ST3GAL3, TNFAIP2, GAD2, PLXNA4, STK32B, NFIC, JDP2, AQP4, ATN1, FOXC2, ZNF24, TMBIM1, BRD4, UBAP2L, SAMD1, FXYD2, PSMB8, CRYBB1, DLGAP3, PALD1, EXOSC1, DCUN1D3, PTH1R, CTU1, NLRP10, PLPBP, HECTD4, NTSR1, CASP14, DDR1, CBLN1, SLC23A3, SPIDR, TFRC, VPS37D, MANBAL, KRTAP2-2, AK1, PRND, SELPLG, LARGE2, PNPLA7, RTL4, SPINT1, NDUFA6, CLEC1B, ENTREP2, TMSB4Y, IKBKB, TEFM, INSYN2B, SHISA9, FKBP14, ORAI3, GDI1, CASQ1, SPOCD1, PIANP, PRELP, BAK1, PRPH2, RSPO4, MLANA, OLFML3, ABR, TBCC, TIMD4, GDF6, PABPN1, CATSPERE, MAP3K9, S100A10, TNFAIP1, SMIM19, SSC4D, PKM, TMEM43, HLA-DQB2, LY6G5B, HTR2A, PKDREJ, GPR26, REEP4, WNT7B, ADGRD2, MYEF2, C1orf115, SLC39A13, PCDHA10, CHRDL1, SERBP1, PCDHGA2, PPP2R2D, PITPNA, ARL5B, CD28, MBL2, KIF16B, RAB31, SPATA12, IP6K3, LTF, PPP4R2, FIMP1, SLC25A38, PET117, SF3B3, HSBP1, PRPF38B, PHLPP1, TBX6, FAM78A, MANEAL, CHRNA3, GPATCH1, TMEM161B, ALDH3A1, LPGAT1, SNURF, MAPK4, TOMM34, RAB3A, CT83, KRTAP10-7, GCG, GPR6, SPC24, UGT2A1, SINHCAF, PNO1, TECTB, SDHAF1, BDKRB2, THRA, SP100, ZNF710, SDHC, ADAP2, TSKU, PDZD4, IGF1, ZNF226, ZNF33A, GEM, TP53TG3D, GABRB2, FAABTP, ZNF677, IMPG1, ZSCAN25, MYL12B, EIF5AL1, PHYH, MT3, RBM3, UCP1, INSYN2A, TMEM91, OXT, CSNK1G1, FAM86B2, DPF2, TRMT112, SYNPR, PCDHGB4, GATD3, PLXNB3, SYNGR3, OPRK1, SF3B4, TEPSIN, NWD1, KRTAP5-4, RFC5, SAMD10, CCDC148, RNASE13, GPC5, ARHGAP23, PIP4K2B, PRPSAP1, RFESD, MEX3C, C5orf15, P2RY11, SRGAP2, UBTF, ANGPTL7, TNFRSF13C, CTNND1, CEBPG, CTDSP2, KLLN, LHX6, TBC1D28, POLR3G, HACD1, HAMP, CENPM, FAM163A, P2RY4, ABCF3, FLG2, SLC25A31, ADAR, DEUP1, PRSS37, PCDHGC3, IYD, ADSS2, RPH3AL, CMTR1, NHLH1, PANX2, CNDP1, CCDC74B, SOCS5, GREM1, MYDGF, AFAP1, EMC3, IFNA14, C19orf12, ZNF70, GRAPL, PCBP2, LRRC8E, S100A7A, MEX3A, FAIM2, TMED8, SPATA2, PATE2, PRRT2, SHROOM1, C1QA, CBFB, CENPK, LRRC10, PGF, AKAIN1, GAL3ST4, TRAF5, MUC16, ANO7, GSPT1, PDGFB, FLOT2, TMX2, MXD1, CXCL13, SERTAD2, DAGLA, MORN4, UBE2V1, CD8B, XAGE2, KLHL38, PCDH19, KIAA1671, PLEKHS1, WHRN, P2RX6, PCDHGB1, CYP2C19, ATP2B4, PPP1R3C, PVRIG, SLC6A17, ATF2, TIPRL, ZCCHC3, PCDHA11, CELF3, RCAN3, C12orf76, TMPRSS11A, IL36G, TMED5, ZNF597, WDTC1, ZNF776, MIDEAS, CCDC178, CD300E, LIMS2, NUSAP1, S100G, SNX17, ZNF616, HEATR3, CDC42, SYNPO2L, ZNF225, SH2B1, FSTL3, SDHAF2, SLC8A2, PAX7, FOXA1, PPP6C, TLE3, B4GALT6, RCSD1, HOXC8, ILF2, SNX3, LILRA6, ZNF726, VMA21, ATP6V1G2, TAGLN2, PSAP, SLC35E2B, POMGNT1, RASEF, ZNF275, HMGN3, DOK1, HSD17B8, PSG1, CNN2, PACS1, IFNA7, MFSD6L, FRZB, HAPLN4, CITED4, BHLHE41, AKR1E2, WFDC5, ZDHHC15, TMEM80, LYZ, LRRC38, FBL, CPLX2, ATMIN, KCNE1, RAD51C, ZNF471, URM1, GMPR, CAMKK2, PCDHGB3, PIM1, KRTAP10-4, MMS19, NUDT18, CCDC190, IGF2, NME4, ATG12, XYLT1, FAM204A, LNX1, MT-ND4L, ERP29, LIX1L, BHMT, RB1, PGGT1B, STEAP2, AFMID, MRPL35, VPS13B, DRC3, ZFP41, TM9SF2, PCDHB13, IFFO2, ARPC5L, PANK2, PCDHGB2, KRTAP2-1, OVOL2, TGFB3, ADRB1, IMP4, MUC3A, CLCNKA, HMG20B, ZSWIM4, UBL5, EFHD1, PLN, PICK1, DCAF7, PRR23C, TRAF4, CLDN11, FHIT, ACSL1, CNOT2, PCDHGA1, UQCC3, MAFG, ITFG2, PAX2, GATAD2B, MAT1A, NOX5, TBC1D17, PLA2G2D, PEDS1, SRP14, GPR137, NOVA2, XKR4, CKS1B, SRSF2, SMIM21, STK40, SGCA, MILR1, ACTMAP, SIX1, ZNRF2, CD276, CCR8, ARHGEF4, SCIMP, EBAG9, FOXA3, SMCO4, FAM107B, CXCR1, PAK6, CLIP2, SCN4B, UBALD1, TESC, PCDHA5, KLF7, ZKSCAN8, ACRV1, PNMA1, FSIP1, CEACAM8, AFP, ABCB8, SEC22A, SVBP, DDX17, UPK2, ELK1, BCL9, PABPC4L, RAPGEFL1, ZNRD2, QKI, CDK15, FXYD6-FXYD2, SET, IRX6, CALHM6, CYP3A5, SNX29, TERF2IP, SIRT2, CDKN2A, EPB41L1, TP53TG3C, PHF7, PARP15, UBE2QL1, CCDC3, LDB1, GCM2, STRN, INKA2, BSN, KCNJ6, PCDH1, LRRC28, SMCO1, TXK, GABARAPL1, KCTD15, NCR3, VDAC1, ETV3, ARAF, DEDD2, DIRAS2, TPSAB1, POP7, POC1B-GALNT4, PHLDA3, GMFB, CCNL1, SIGMAR1, MDM4, VMA22, C1orf21, CCNG2, SCP2, COPS4, C17orf78, TMEM258, CTSH, APLN, TIMMDC1, GYS2, PKN3, ATXN1L, DSG1, KCNH4, TRIM66, KCNC3, ZIK1, PPT2, PCDHGC4, IL2RB, KRTAP4-4, PELI1, RBX1, BMF, PCDHA12, SLC9A1, RPS21, KALRN, TOM1L2, ZNF410, SEC24C, PABPC4, UCN, RAB35, GNG13, QTMAN, CBR4, TCIM
